Paper: PMC11720537
Source: Rummagene, which extracts columns of genes from supplementary tables. Genes are given as human symbols even where the study used another organism, and not in the table's order.

Column: ijms-26-00251.nxml-Table_2-Isoenzyme
Genes (6): ALDH1B1, ALDH1L1, ALDH1A1, ALDH1A3, ALDH1A2, ALDH1L2
